Paper: PMC4777876
Source: Rummagene, which extracts columns of genes from supplementary tables. Genes are given as human symbols even where the study used another organism, and not in the table's order.

Column: v1.xml-Table_1-Target_Gene
Genes (9): LMTK1, AATF, AADAC, AARSD1, AASDHPPT, ABCA1, ABCB1, AACS, ABCB4
